Paper: PMC4543968
Gene lists read by software from the paper's tables and supplementary files (Rummagene). Names were converted to human gene symbols, whatever the organism studied; row order is not kept.

Column: srep13390.nxml--Gene_ID
Caption: or up-regulated genes by metformin, aspirin or both were shown in Table 1 and **Table 2**  Top 10 up-regulated genes in PANC-1 cells treated by metformin and aspirinMetforminGRB7GUCA1BSGK2PPP1R32WISP2JAK3TCP11L2AMTNT5MHES7CombinationNGFRNPTX1C7orf57MRPL23AS1UNC5BDUSP15MTURNSLC20A1GPCPD1
Genes (18): C7orf57 DUSP15 SAXO4 CCN5 SGK2 NPTX1 NT5M GPCPD1 SLC20A1 GRB7 AMT UNC5B HES7 TCP11L2 GUCA1B MTURN JAK3 NGFR
